Paper: PMC11255290
Gene lists read by software from the paper's tables and supplementary files (Rummagene). Names were converted to human gene symbols, whatever the organism studied; row order is not kept.

Column: 41598_2024_67001_MOESM4_ESM.xlsx-B-Geneids
Genes (124): DCTN2 RPS12 S100A10 RBM3 EMP3 IK RPL18 RPS11 RPL7A RPS20 H3-3A ST6GAL1 CD3E ATP5F1B RHEX ASH1L ARPC3 MYL6 ARHGDIB B2M EIF4A3 RPL23 MT-ND4L EIF3G RPS16 RPS27A RPL22 RPL21 CTSW EEF1A1 OAZ1 CD48 RILPL2 RPS24 UBA52 RPS27 RPS26 RPL32 HBB RPL37 HECA KRCC1 EIF3K RPS3A RPLP2 FAM32A ITK CD247 ATP5MG RPL5 RPL19 RPL9 RPL34 RPL13A RPS8 RPLP0 S100A11 PPIB RPS7 ZFP36L1 RPL4 UBB RACK1 AKIRIN1 IL2RG RPL29 RPS18 MT-ND2 ZC3H10 TLE5 RPL27 SAMSN1 TAGLN2 RAB13 RPL12 SSR2 DNAJC8 RPL30 CD3G PFDN5 RPL35 COXFA4 COX4I1 RPS25 RPS10 RPL14 TMSB10 GIMAP7 S1PR1 RPL7 CD3D SEPTIN1 PLAC8 RPL23A CLK1 RPL37A RPL24 RPL15 TMA7 RPS6 RPS21 MGAT5 RPL17 ATP5PD TMSB4X RPL6 HNRNPDL CLIC1 CD52 CRIP1 MYL12A RAB11FIP4 RPL10A RPS3 RPL39 MT-ND5 SERF2 RPLP1 RPL36 UQCRH RPL38 TPT1 SRSF5 RPS14

Column: 41598_2024_67001_MOESM6_ESM.xlsx-Table-Motifs_Name
Genes (5): SP1 ZNF263 NFKB1 NFATC2 SP2
